Paper: PMC10601513
Source: Rummagene, which extracts columns of genes from supplementary tables. Genes are given as human symbols even where the study used another organism, and not in the table's order.

Column: KADI_A_2264442_SM8524.docx-0-Gene
Caption: Supplemental Material  Click here for additional data file
Genes (432): ABCA12 ABCC1 ABCC3 ABLIM1 ABLIM3 ACACB ACADL ACADM ACAT1 ACKR1 ACSL1 ACTA2 ADM AGL AHNAK2 AHR AKT2 ALCAM ALDH1A3 ALDH1L1 ALDH6A1 ALOX5AP ALPK3 ANG ANGPT2 ANXA4 AOX1 APOB APOD APOL1 AQP3 ARHGAP4 ARHGDIB ARID5A ARL4A ARPC1B ASTN1 ATF3 ATP10D ATP5MG ATRN AXL AZGP1 BHLHE40 BICC1 BLVRB BMP6 BST1 BTN3A2 C1QB C1R C1S C2 CA12 CA3 CADM1 CADM3 CALCRL CALD1 CCL2 CCL21 CCL3 CCL4 CCL8 CCN2 CCN5 CCNF CCNG2 CD14 CD163 CD34 CD44 CD52 CD53 CD59 CD74 CD83 CD9 CD93 CDC42EP4 CDH11 CDKN1A CDX1 CENPC CFB CFH CHI3L2 CHST15 CHST2 CHSY1 CKB CKS2 CLCN7 CLEC2B CLIP2 COL1A1 COL1A2 COL3A1 COL5A2 COL6A1 COL6A2 COL6A3 CPD CPVL CRIP1 CRIP2 CSPG5 CTSK CXCL1 CXCL12 CXCL2 CXCL3 CXCL8 CYP1B1 CYP7B1 CYTH1 DAB2 DHX8 DLC1 DOK2 DPYSL2 DPYSL3 DUSP2 DUSP5 DUSP7 EDNRB EGR2 ELMO1 EMP3 ENG ENPP2 EPX ERCC8 ERF EXT2 F13A1 F2R FAM13A FAM171A1 FASN FBLN2 FBN1 FCER1G FGF1 FGL2 FILIP1L FLI1 FLNA FLNC FMO3 FN1 FOXC1 FRMD4B FSCN1 FYN GAB2 GADD45A GDF10 GEM GH2 GLUL GMFG GPC4 GPD1L GPNMB GPR137B GPR183 GPSM3 GRK3 GRK5 GRPEL1 HACD2 HADH HEG1 HIBCH HLA-A HLA-DPA1 HLA-DPB1 HLA-DQB1 HLA-DRA HLA-DRB4 HLA-E HLA-F HLA-G HMOX1 HNRNPA1 HOXA5 HOXB5 HPRT1 HSPA5 HTRA1 ICAM2 IER3 IFI16 IFI27 IFI6 IFIT3 IFITM1 IFITM2 IGFBP2 IGFBP3 IGFBP4 IGFBP6 IL10RA IL15 IL1B IL1R1 IL1RN IL4R IL6 IQSEC3 IRAK1 IRF1 ISG15 ISLR ITGA5 ITGB2 ITGB5 IVL IZUMO4 JAM3 JCHAIN KCND2 KCTD12 KHDC4 KIF2A KLF10 KRT85 LAMA5 LAPTM5 LBP LCP1 LDLR LDLRAD4 LHFPL2 LMOD1 LRRFIP1 LUM MAFF MALL MAN2A1 MAOB MAP1B MAP3K5 MCL1 MDFI MDK MEOX1 MFAP5 MFGE8 MIF MMP9 MRC1 MRPL58 MRPS31 MRS2 MSC MTHFD1 MVP MX1 MXRA5 MYC MYO10 MYO1B MYOF MYOM1 NACAD NAMPT NCALD NDUFS1 NFATC1 NFKBIA NID1 NIPSNAP2 NMT2 NNMT NOTCH3 NPC2 NPR1 NQO1 NR2F2 NR4A2 NUP42 OGT OLFM1 OLFML1 OLFML2A OLFML2B OSMR PALLD PC PCCA PCCB PCOLCE PDE3B PDGFA PDGFRB PDLIM1 PDXK PECAM1 PEMT PEX13 PFKFB1 PFKFB3 PFKP PGAM2 PHGDH PHLDA2 PLAA PLAAT4 PLAU PLAUR PLEK PLEKHO2 PLSCR1 PLTP POSTN PPBP PPP1R15A PRKAR2B PROS1 PRRX1 PRSS23 PSMB8 PSMB9 PTGER4 PTGS2 PTPN13 PTPN3 PTPRZ1 RAC2 RAP2A RASSF2 RCAN1 RCVRN RENBP RFC5 RGS1 RGS16 RGS2 RGS5 RHOC RNASE1 RNASE4 RND3 RP2 S100A1 S100A11 S100A4 S100A8 S100A9 SAMHD1 SASH1 SATB1 SC5D SCAI SCO2 SEC31B SELE SEPTIN4 SERPINB2 SERPINE1 SGCE SHB SIK2 SLC10A2 SLC2A3 SLC39A7 SLC4A4 SLC5A6 SLC7A1 SLIT2 SLIT3 SNED1 SOCS2 SORBS3 SP1 SPP1 SRGN ST3GAL5 ST3GAL6 ST6GAL1 STARD13 STAT3 STAT4 STX3 SUPV3L1 SVEP1 SVIL TAF1B TAGLN TAGLN2 TAPBP TBX2 TEK TES TGFBI THBD THEMIS2 THY1 TIMP1 TM4SF1 TMED3 TNC TNFAIP2 TNFAIP3 TNFRSF11B TNFRSF1B TPM1 TPM2 TPM4 TPST1 TRAM2 TRIM22 TUBB2B TWIST1 TXNRD1 TYMP TYRO3 TYROBP UBE2L6 UCHL1 UPP1 VCAN VEGFA VSIG4 VWF WIPF1 ZNF266 ZNF391 ZNF780A ZYX
